Source: Rummagene, which extracts columns of genes from supplementary tables. Genes are given as human symbols even where the study used another organism, and not in the table's order.

Genes (7): ARG1, HMOX1, IL10, IL6, NLRP3, PTGS2, SOD2
Column: marinedrugs-19-00334.nxml--Gene
Caption: IL-10, IL-6, IL1-β, COX-2, iNOS, TNF-α, SOD2, NLRP3, and Arg1, and are reported in **Table 2**  Primer sequencesRPLP-1COX-2iNOSSOD2HO-1TNFαNLRP3ARG1IL-1βIL-10IL-6

Paper: PMC8230663
